Gene lists read by software from the paper's tables and supplementary files (Rummagene). Names were converted to human gene symbols, whatever the organism studied; row order is not kept.

Genes (12): ALDH1A1, APLP1, CDH2, CLEC5A, CTSO, ENPP7, FBP1, MEP1B, NOMO1, RTN4R, SSC4D, THOP1
Column: nss-17-2669.nxml-Table_2-Unnamed_0

Paper: PMC12535243
